Paper: PMC6308302
Source: Rummagene, which extracts columns of genes from supplementary tables. Genes are given as human symbols even where the study used another organism, and not in the table's order.

Column: fphar-09-01493.nxml--Unnamed_0
Caption: the correlation degree of target proteins in the C–T–D networks also listed in Table **2**  The results of systems pharmacology investigation for the eight ingredients in GDPPProtein or geneF2MAPK10ESR1HSD11B1CASP3CMA1SEC14L2MAOBSOD2PLAUPDE5ACTSSRTN4RHMGCRTotal (closely relative to myocardial ischemia issues)
Genes (14): CASP3 CMA1 CTSS ESR1 F2 HMGCR HSD11B1 MAOB MAPK10 PDE5A PLAU RTN4R SEC14L2 SOD2
